Paper: PMC12545556
Source: Rummagene, which extracts columns of genes from supplementary tables. Genes are given as human symbols even where the study used another organism, and not in the table's order.

Column: mmc2.xlsx-Supplemental_Data_S3-Unnamed_3
Genes (128): TTBK1 HBD KRT37 APOE LAMA5 APOD KRT76 KRT19 RBSN PIGR FLG2 FN1 APOA2 KRT25 SEC14L4 C4A KRT2 KRT7 CD44 KRT85 DSG1 APOC1 HBA1 C1R KRT9 HPR KRT36 KLKB1 KRT86 HBE1 HRG KRT1 KIF14 SPATA7 KRT24 KRT27 CP MASP1 KRT6B KRT84 KRT32 DSP APOB ITIH1 PRH1 HYDIN KRT17 KRT18 C2CD4D F2 GP1BA CFB KRT79 KDM2A KRT80 JCHAIN HGFAC C1S TF FCN3 MTCL2 KRT35 COL11A1 ITIH3 COL5A1 CLU KRT15 VIM JUP HBZ AMBP KRT12 TTN KRT33B STATH KRT4 VTN HP KRT26 KRT75 APOC2 APOA1 KRT38 SHROOM3 KRT13 SERPING1 KRT81 KRT5 PZP HPX KRT77 CFHR1 KRT16 COL21A1 F9 KRT8 ALB C4B AHSG KNG1 PON1 PRSS3 KRT3 ALPI ITIH2 MUC19 KRT14 APOC3 FCGBP APOL1 APOH COL1A1 KRT28 HRNR CFH TMEM200C GFAP KRT78 COL16A1 A2M HBB SYNE1 C3 SERPINA1 ITIH4 SAA1 KRT10 IGLL5

Column: mmc2.xlsx-Supplemental_Data_S4-Unnamed_3
Genes (110): SAA1 CD44 ALB CP KRT9 F5 CFHR1 JUP FN1 POTEJ ORM1 APOD KRT73 KRT77 C1QB C1QC HGFAC HBD KRT5 KRT79 HPR APOC4 KRT80 KRT71 CFH KRT78 HSPB1 KRT12 VTN C1S ADIPOQ CD5L HRG AMBP KRT25 KRT19 JCHAIN KRT10 KRT75 HBA1 SAA4 TF APOE KRT28 KRT2 F9 SERPINA1 DCD KRT72 HPX KRT13 PZP APOC3 F2 SHROOM3 KRT4 FCN3 ITIH1 KRT84 KRT17 KRT15 C4A KRT8 KRT74 LYZ DSP APOA2 KNG1 KRT20 KRT16 KRT24 PI16 A2M LGALS7 KRT6B KRT14 KRT1 GP1BA MASP1 SERPINC1 GFAP KRT7 APOA1 HP CNTRL PIGR C3 SERPING1 APOB APOA4 APOL1 DSG1 KRT6A POTEE C1R ACTBL2 APOC2 ACTB HBE1 C4B ITIH4 CLU HBB APOC1 KRT27 C4BPA LPA ITIH2 KRT76 TTR

Column: mmc2.xlsx-Supplemental_Data_S6-Unnamed_3
Genes (155): KRT9 JCHAIN C8G A2M FCGBP ZC3H12A GP1BA PIGR APOC3 APOL1 HPR LGALS3BP TTN LACRT KRT18 KRT3 KLKB1 F12 KRT12 C5 C4BPB KRT84 CP C4B C1R KRT33B KRT75 TF FCN3 KRT35 C1S SEC14L4 LRP1B FCN2 HBB KRT13 COL5A1 SAA1 PI16 C4BPA KRT76 APOM KRT73 CFHR1 KRT28 CFH LOXL4 MBL2 KRT6B IGLL5 VWF KRT71 COL1A1 SAA2 CLU PROS1 ALB ARAP2 PZP KRT27 SERPING1 KRT38 KRT36 KRT8 ITIH4 HBD F5 KRT2 KRT80 GCN1 LPA THBS1 KRT6C APOA1 BCL9L KRT20 CFB ITIH2 TMEM200C RBSN SKIC2 SHROOM3 ZC3H12C C9 SAA4 HRG APOC2 MUC19 APOE AHSG DHX38 HPX C2CD4D VTN KRT24 C1QB KRT10 HP C3 TTBK1 APOA4 ADIPOQ APOA2 PRH1 KRT19 KRT25 KRT37 COL11A1 AMBP SERPINA1 KRT79 HBE1 KRT32 KRT77 KRT16 UBN1 HYDIN AGL C1QC GFAP KRT14 KRT7 ALPI ZC3H12B SPATA7 ITIH1 KRT4 KRT1 KRT15 CFHR3 GAPDH APOC4 CD44 LYZ NOTCH2 COL21A1 KRT5 F2 KRT17 KMT2C APOH KRT26 C4A KRT72 HBA1 COL16A1 KNG1 FN1 HRNR APOC1 SYNE1 TTR APOD APOB CD5L

Column: mmc2.xlsx-Supplemental_Data_S7-Unnamed_3
Genes (83): KRT15 CLU LGALS3BP KRT78 KRT8 KRT37 KRT5 HPR LOC102724971 KRT36 SERPINC1 JCHAIN CALML5 KRT16 FCGBP KRT20 KRT24 KRT19 OBSCN CD5L HP KRT28 DSG1 SRGN IGL CLTC KRT32 A2M SERPINA1 F2 JUP C1S APOA1 KRT79 HBB PZP KRT75 LPA C4BPA C1R VWF C9 ITIH4 C3 KRT2 DCD KRT4 KRT6B DSP C4A KRT25 SERPING1 KRT17 KRT10 PROS1 KRT14 ANXA2 KRT33B KRT27 KRT35 VTN KRT77 FN1 ARG1 MACF1 PRSS3 C1QC KRT80 KRT76 KRT1 KRT6A C4B KRT13 PIGR APOA4 ALB IGLL5 LOC102723407 KRT38 KRT9 KRT3 APOB RAC1
